Paper: PMC6987107
Gene lists read by software from the paper's tables and supplementary files (Rummagene). Names were converted to human gene symbols, whatever the organism studied; row order is not kept.

Column: 41467_2020_Article_14288.nxml--Lead_gene
Caption: and seven more from the analysis of phenotypes available in only one cohort (Table **3**)  Statistically significant associations from the mixed ancestry analysisUGT1A1FCGRTTMPRSS6SLCO1B3OCA2TYRP1SEC23B
Genes (26): ABCA1, ALPL, ANGPTL3, APOA5, APOB, BRCA2, COL4A4, CRP, CST3, GCK, GOT1, GP1BB, GP9, GPT, HBB, JAK2, KLF1, LDLR, MC1R, SHBG, SLC22A12, SLC45A2, SMAD6, STAB1, TTN, TUBB1

Column: 41467_2020_Article_14288.nxml--Gene
Genes (7): FCGRT, OCA2, SEC23B, SLCO1B3, TMPRSS6, TYRP1, UGT1A1

Column: 41467_2020_14288_MOESM6_ESM.xlsx-Supplementary_Data_2Significant-Gene
Caption: We analyzed 4**2**  Supplementary Data 2
Genes (46): ABCA1, ABCB11, ALPL, ANGPTL3, APOA5, APOB, ASGR1, BRCA2, CETP, COL4A4, CRP, CST3, FCGRT, GCK, GFI1B, GOT1, GP1BA, GP1BB, GP9, GPLD1, GPT, HBB, IQGAP2, ITGA2B, JAK2, KLF1, LCAT, LDLR, MC1R, MPL, OCA2, PCSK9, SCARB1, SEC23B, SHBG, SLC22A12, SLC2A9, SLC45A2, SLCO1B3, SMAD6, STAB1, TMPRSS6, TTN, TUBB1, TYRP1, UGT1A1
